Paper: PMC3551466
Source: Rummagene, which extracts columns of genes from supplementary tables. Genes are given as human symbols even where the study used another organism, and not in the table's order.

Column: v1.xml-Table_3-Unnamed_1
Genes (7): BZW1, FLG, MAML2, MTRF1, PDE1C, PDZD2, TOMM40

Column: v1.xml-Table_4-Unnamed_1
Genes (10): ANTXR1, LVRN, MAP2K5, MGLL, MYO3B, NDST3, NRXN1, RBFOX1, TENM4, TOMM40
